Gene lists read by software from the paper's tables and supplementary files (Rummagene). Names were converted to human gene symbols, whatever the organism studied; row order is not kept.

Genes (16): HOXC10 CCL20 SLC26A4 PNLDC1 SERPINB2 IL34 CCKAR TRIM6-TRIM34 CXCL8 MMP1 OASL MSMP CXCL10 ELOVL2 NPIPA3 CCL5
Column: jir-14-575.nxml--Genes
Caption: The top 10 upregulated mRNAs and the top 10 down-regulated mRNAs are shown in **Table 2**  List of the Top 10 Up-Regulated mRNAs and the Top 10 Down-Regulated mRNAsMSMPPNLDC1AC018523.2HOXC10AL096711.2TRIM6-TRIM34AC019257.8CCKARNPIPA3SLC26A4CXCL10ELOVL2OASLAL645922.1CCL20IL34MMP1CCL5SERPINB2CXCL8

Paper: PMC7920605
